Paper: PMC10213064
Gene lists read by software from the paper's tables and supplementary files (Rummagene). Names were converted to human gene symbols, whatever the organism studied; row order is not kept.

Column: 41598_2023_34445_MOESM12_ESM.xlsx-Table_S1-Supplementary_Table_S1_Primer_sequences_and_cycling_conditions_for_qRT-PCR
Caption: clustering (see “Materials and methods” for details; the genes are listed in Supplementary Table **S4**)  Supplementary Tables
Genes (9): MYOG, MYH2, NCAM1, MYF6, MYF5, MYMK, MEF2C, NANOG, MYH7

Column: 41598_2023_34445_MOESM12_ESM.xlsx-Table_S4-Unnamed_1
Caption: clustering (see “Materials and methods” for details; the genes are listed in Supplementary Table **S4**)  Supplementary Tables
Genes (1863): FCHO2, ACYP2, SERPINF2, LTK, OAF, IFI16, CBFA2T3, ZNF70, WNT10A, GNG4, TNS4, ZNF862, FITM1, RHBDL3, HRH1, TRPV6, TNS2, DPEP1, TERF1, GLB1L3, MYBPHL, NOTCH2NLR, MECOM, EHD2, TFCP2L1, C1orf198, SNAI2, ZNF221, ABCG1, PRSS53, DHCR24, ZAP70, FGF9, TPM2, TNFSF13B, HMX2, HIVEP3, ARX, PPP1R1B, PRDM1, TNFRSF11A, AMOTL2, S100A14, KLHL41, XKRX, TIFA, IGF2, NTS, SYNE3, TPM1, PRKAB2, GAB2, GDF3, ABHD15, SMARCD3, NKAIN2, ACVRL1, LIMCH1, CHRNA1, MX2, BRSK2, SLC24A3, FRMD3, TMCC2, LAMC3, DNAJB2, C11orf87, FUT2, TNNT3, CTSO, ZBTB16, P2RX6, NOG, ATP6V0A4, HEY2, GRID2, DKK1, ABO, CKM, HOXD9, TRIM63, SBDS, PITX1, PSEN2, LSP1, RNF14, ACADL, RTBDN, ZNF343, TUBB6, INPP1, CDH13, ITGA4, ANTXR2, TACR3, SLN, NR4A3, NOTO, SYTL4, SPRY2, KCNJ12, CDH3, RARRES1, SRL, MYH7B, PODNL1, KIRREL3, ZNF436, PRKCE, TBX2, TENM2, SPX, KCNF1, COL12A1, SCG3, NTF3, IL17C, LRRC17, NUTM1, CLDN5, TTLL7, HES1, BBX, H2BC11, ZNF25, PIK3R5, ZEB2, SACK1F, PRUNE2, ITGA11, PPP3CC, ATP2A1, VIPR1, TNNT2, PTGDS, CEACAM1, LYG1, BORCS6, HRH3, DOCK11, DUSP28, SFRP4, SLC6A7, WNT5B, ST3GAL5, SEPTIN11, KDM1B, SCD5, ZNF491, CD99L2, CCDC80, RBFOX3, ADPRHL1, NOL3, GFRA1, LPAR6, FPGT-TNNI3K, CCNG2, ZNF568, JAKMIP1, APELA, PCDHGA4, IRAK4, RUFY4, CALCB, PIGZ, LZIC, ZDHHC22, ZEB1, VAV1, LUZP2, PLXNB2, SIPA1L2, KLKB1, SERPINE1, DDN, CPA4, HBEGF, FGF19, ADRB2, DRD3, TNFSF4, BICDL2, AGPAT3, ARID5A, MSTN, EPHA1, SRGAP2B, MYL10, GOPC, HDAC9, COL5A1, ZMAT3, ASB2, ZNF654, KCNK1, CDKN2A, GPR160, ZBTB41, KAZALD1, VGLL3, HLA-DQB2, ATG4A, KLHL40, CHSY3, PROB1, SLC8A1, CAPN7, CCDC172, UCP3, LRCH1, CCDC92, SGCG, MROH7, SHISA2, DLC1, LY75, FAM78A, MAT1A, IRF2BP2, PPEF1, DCLK2, CAND2, DEPP1, CSGALNACT2, NFIL3, SRPK3, SNTG2, MGAT4C, TNFRSF19, PLPP2, LURAP1L, GJB2, HHLA1, MYMK, PTPN22, CRYGD, USP2, SHD, SEPHS1, OLFML2B, FBRS, HS6ST3, NKIRAS1, COPZ2, EPHA10, ICOSLG, MAN2B2, POPDC2, CYP19A1, CLIP3, CDKN1B, ABCC9, PMAIP1, TRIM55, TMOD1, MTERF2, LCP1, HS3ST5, ST14, DYNAP, DNMT3B, EMP1, HES4, POU3F4, CXCL6, ARMCX1, TRIML2, CD160, C13orf42, KEL, CNTN1, CELA3A, SYT5, KITLG, JAG2, RNASEL, NCR3, MT1M, NBPF8, APOBEC2, BHLHE40, H2AC20, GPRIN2, ZMYND15, H2BC15, EMP3, MUSK, MTURN, TXLNB, RAP1GDS1, TMEM38A, PCDHGB6, NBPF20, P4HA1, CNOT6L, EMP2, DNAJB9, RGS7BP, BMI1, ERAP2, AZGP1, SYNPO2, PGAM2, RTL9, ZNF555, TPPP3, KLHL21, TRIM72, CIMIP3, IL6ST, BRINP1, IGIP, RBM47, PLAT, ST8SIA4, XIRP2, MYOT, TCEA3, LRP1B, SETD7, MYBPC2, ITLN2, EYA1, RIN2, CD53, S100A4, WDR5B, IL2RG, DPP7, KCNT1, PRDM14, FNDC5, CDK5R2, MFSD6L, RNF217, GJA4, PGM5, MEIS1, LONRF3, TBC1D2, GAS1, PAPPA, GPATCH11, ADGRE5, GRIN2A, IFIT1, CRLF1, GRTP1, ATXN1, FAM3B, KLHL27, PNMA8A, KIAA0040, FBXL17, DCHS2, KY, ARHGAP24, DAZL, TNNC2, MSS51, NAV3, ABHD14A, FOXD3, RHBG, BCL2L14, SLC68A1, SRGAP2C, GGT5, MAML2, ITPRID2, ZIC4, EGFLAM, HAPLN3, CREB5, PRR18, SLC7A3, ANK1, DAB2, CYP26A1, LRG1, C21orf140, NNT, CLDN3, UBE2E3, ANKRD1, TSC22D3, ZNF703, ZNF699, MLLT3, SLC16A4, PAX3, CAVIN4, COMMD3-BMI1, C2orf78, LINC02798, C1QL4, RAPSN, CYB5R1, FOSL1, ZNF800, PLCE1, DGKG, CFAP70, CGB5, NOTCH2NLC, RARA, WNT3, CASZ1, TMCC3, CALB1, GRIA4, CEP85L, TBC1D12, FBXO32, VSIG10L2, EN1, ASMT, GRHL2, LRRN4, CCDC85A, ANXA2, ADRA1B, ABCA13, C6orf132, SMAD1, C16orf54, OSTM1, LDLRAD3, EPCAM, ITGB3, ACTA2, RAB33A, TDRD10, MBNL2, FCER2, BIN1, TGFB2, ATP6V1B1, TMEM255A, CEBPD, PRR33, GADL1, ADAD2, KLK6, MRAS, MDGA1, RAI1, PPP2R3B, LINGO2, FAM222A, DNAJC22, AJM1, POU2F3, TLR6, RBFOX2, ARHGEF17, CAPN2, TSPAN9, NRN1, ANKRD44, VIM, HTR7, STC1, FKBP7, P4HA2, MT2A, CAMKV, TUBA8, CTAGE9, EPN3, TMLHE, NOTCH2NLA, LOXL4, ADORA1, GATM, SLC31A2, AGAP3, NOTCH2NLB, SMYD1, LOXL2, IFNLR1, LEF1, KCNH1, HIPK3, TBC1D10C, GNG3, RUNDC3A, FOXH1, BTG2, CGB3, LRGUK, BBS5, SEMA3C, XIRP1, PMM1, CBX4, ATOH8, RASAL3, ARHGAP10, FILIP1L, FGF5, GNGT2, MAP3K21, RELL1, CYP26B1, SIRT2, DNAI3, CPEB2, FOXC2, THBD, ENC1, MX1, DMD, CLSTN2, TMEM182, VENTX, GLIPR2, NODAL, SLC5A11, PRR3, PDGFC, IFFO1, RAB9B, TGFB1I1, TNMD, TFPI, EBF3, ARHGEF37, LMOD2, TSPAN7, RNF183, RPH3A, PANX2, EYA4, TRIM16, ZNF385D, CAV2, BEST2, KLK13, PALM2AKAP2, GPR153, LOC728392, MFRP, LRRK2, BEAN1, CYRIA, PAMR1, MPC2, ZSCAN10, EFEMP2, DOK7, JAM2, FZD1, CD177, NT5C2, ZNF521, MAMLD1, LYST, VSIG1, NCKAP5, TCEAL7, TC2N, AKAP6, VSTM5, PCDHGC4, CDX4, TREML2, SPTSSB, INSYN2A, MTSS1, GDPD5, CACNB1, RNF144B, PITX3, FBXL8, TSHZ1, TMEM145, PRR20G, INPP5J, SGCB, KCNK17, DIRAS3, CUEDC1, GNG11, NES, MYH8, MYL4, FLVCR1, MAL2, IFIT2, SAMD4A, NEK6, PPP1R3C, MS4A15, RIIAD1, PHC1, GDF5, RHOBTB1, RAB40B, CLDN7, C1orf210, FBN1, PCDHGC5, SH3RF3, DAAM2, CD163L1, HLA-DRA, PRR16, CSDC2, RASSF4, JAM3, NBPF9, MXD1, ISL2, ERVH48-1, PAG1, FUT1, LYPD3, LRRC66, SLC20A2, BAHCC1, SFXN2, OSBPL6, MYL11, H2BC9, RGR, WWTR1, ADAM12, TMEM151A, TINAGL1, FGF1, C12orf42, CBX8, PSORS1C2, FAM174A, DDX60L, SH3GL2, AKAP14, MAST4, MITF, AHNAK, A2ML1, TRADD, CDH1, KIFC3, DMPK, SLC27A6, SERINC4, CCND2, PKP3, UNC93A, PCDHGA3, BACE1, C4orf54, NCOA7, SIK1, PLXNA2, FST, C1QTNF5, LPL, MPC1, ABHD13, CAMK2A, C1orf50, COX6A2, ALG10B, PAH, PTPRM, RXFP1, ATP12A, MPZL3, CD44, PGA5, MYH7, PLEKHG7, OBSCN, LIG4, CLDN4, NEURL1, PTGS1, FOXD4, MEOX1, CRYAB, CERKL, ARFGAP3, FBXL22, RHOV, SLC66A2, CTAGE15, GNA14, C6orf15, PCDHGB7, SEPTIN5, SPATA31C2, KCNMA1, EPB41L4B, TP53INP2, MXI1, RASGRP3, H2BC5, GPR157, KLF5, ESRP2, GMPR, SEMA3E, SPINK5, KRTCAP3, ESRP1, FOXC1, WIPI1, ARL4C, PDLIM4, LHFPL4, MYL2, KCTD12, AGT, RARB, PCDHGB2, AP1M2, HCFC2, TTLL11, GAMT, PLD4, NRCAM, CRIPTO, ZNF556, SLC25A20, KLHDC7A, RASGRF2, HEY1, HNF4G, SLC26A1, GRPR, CYP46A1, HOXB3, MYH13, SEPSECS, EHD1, ITGB6, GBP2, LCNL1, ANKRD13A, EDA2R, HPN, CARMIL3, GPRIN1, RUSC2, NRP1, CCDC90B, AKAP19, GPR176, ACTL8, SAMD3, CAVIN1, PMP22, INKA2, IL32, PCDH1, PPARGC1A, CSRP3, C1orf94, GJB5, COMMD3, HOPX, RRAS, PDE7B, DOCK10, SUSD6, RNF180, IL17D, ELOVL3, PDLIM3, NBPF14, ADGRG2, VAMP5, SLC38A3, PLD6, RUNX1, LRRC14B, F11, NAALADL2, ACTC1, PON2, SOX8, KIF26B, PCDHGC3, PYCARD, SMYD2, TRDN, ARL6IP5, PHYHIPL, LCK, FOSL2, SYCP1, LUM, SCML1, CYP27A1, PRXL2C, HRC, RGS20, FAM13C, CALCOCO1, RPS27L, CRIP2, TNS1, PITX2, UGCG, CCDC141, CAMK2B, ZFPM2, MIMS2, SULF1, SYTL3, GPNMB, POLH, CHI3L1, AFAP1L1, RNASE1, GASK1B, STARD13, IRX6, SERPINF1, H3C7, SOST, SOAT1, S1PR1, ZDHHC19, VSIR, FAT4, UBAP1L, UTS2R, POPDC3, UCP2, ENPP4, GJC3, AKT1, SIX2, IL17B, KLK5, USP53, BTBD6, PKLR, MXRA8, PRSS8, PPFIA4, CFLAR, PPP1R18, NPTX1, TACC1, LMBRD2, PHC2, SLF2, RBM24, NRG3, PCDHGB5, LMO2, HSPA12B, KCNJ2, SMPDL3B, CDH11, CXCL3, SYNE1, C1orf116, TNFSF11, LTBP2, INPP4B, CGN, TTC3, A2M, FAM8A1, NAALADL1, GUCA1A, CACNG6, MAG, GPR139, PCMTD1, VSTM2L, TTC36, THAP2, IFIT3, YAF2, GJA3, PCDHGA11, ZNF2, APOD, SLC52A3, MAP7, MYOD1, SOWAHD, POMC, METRN, HABP4, PIK3IP1, NECAB3, ATP1A3, LZTS1, ARSA, DIP2C, PCDHGA7, CNMD, GALNT5, ACTN2, HLX, CYP2S1, PIM2, DPF3, PCBP4, FAS, STIMATE-MUSTN1, FILIP1, PDGFRB, ZDHHC23, RGMB, FOXD1, TMEM114, TCAF2, GSN, EPHA2, MTFR1L, SUSD2, CST4, LAMA4, HSF4, CAMK2N1, DES, CDKN1A, PDE4DIP, ABI3BP, ZNF648, CACNG1, ABTB1, FRMPD1, EIF4E1B, RNF227, ALKAL1, SYNM, ECM1, VCX3A, PALLD, TENT5B, CACNG5, MYOCD, MYH14, TAS1R3, CRIP1, PNPLA5, PTH1R, CASP10, HJV, AMPD1, PRDX6, GPAT3, MYH6, CPEB4, GABRG2, MYO18B, TCP10L, PYGL, TMEM40, UPK3B, CAV3, LYPD5, CAVIN3, SGCD, RBM20, TGFB3, SLITRK4, TMPRSS2, ASB5, LAMC2, PGA4, CYP2A13, SLC13A5, HGF, CFAP184, CD99, TBC1D9, FOXG1, ME3, SLC9A2, SAXO1, CR2, MARVELD3, ANXA6, SCGB3A2, TRPM8, UCMA, GDNF, CR1, CD226, TFR2, DYNLT4, MORC4, EPHB3, TMEM151B, STOML1, LIX1L, ANO1, PEX6, CTBS, ERG, NEDD9, GALNT3, RAMP1, HTRA1, FBXO10, KCNG2, VWA2, CDKN2C, LY6K, NPFFR2, RAB7B, KLF10, ANKRD34B, DACH2, ESR1, PCDHGA1, CALHM6, NT5C1A, AIPL1, GREM1, TMC4, COL19A1, GJD4, EPS8, CCDC192, CAP2, MMP9, VCAM1, SLC4A4, IER5L, GPR155, KREMEN1, PRRG2, ZBTB10, TPO, DUSP4, SHISA3, BCDIN3D, KIFAP3, NPAS2, DYSF, RBP1, NFATC1, MGLL, TMPRSS11E, GAL, QPCT, KCTD8, MSX1, WRNIP1, NEXN, SYNPO2L, C22orf23, PCDHGA2, PARP9, SYN3, ASTL, MAP6D1, H2BC21, CCDC102B, NTN4, CACNA1D, KREMEN2, CXCL5, CCBE1, ST8SIA2, MUC3A, DUSP10, KRT80, TCEAL1, TBX1, CCDC92B, MRLN, H2AC6, IL1A, RCSD1, TMEM38B, TBC1D19, KLF9, FADS6, EMX1, SPARC, ADAMTS1, S100A6, IRF6, CDC50B, KLHL24, TNFRSF8, MEF2C, CD8B, SPATA1, TTN, CYP4X1, CR1L, CAPN13, TMEM169, PPM1K, LMOD3, POU5F1, CERS3, SAMD5, EPM2A, DGKK, LHFPL6, PCDHGA6, PDE4D, ADGRL3, CHRNG, CHGA, PTCHD4, ZFHX3, LOXHD1, CHRM1, ATP2C2, SERTAD2, PCDHGA8, C9, CRYBB1, UTF1, MXRA7, FOXP2, PLAGL1, B3GNT3, FLRT2, C10orf71, CHAC1, LEKR1, C19orf33, LY6G5C, IFIT5, H4C11, ELMOD1, FERMT1, RGS3, NEK7, KIF5A, ZNF440, GOLGA8R, VGLL2, WNT2B, CST1, ZNF624, ACOXL, FKBP9, TMEM125, GYS2, GPT, KLF2, LMCD1, ANO9, INS-IGF2, EPHA6, WNT6, SYP, SCX, ENDOD1, KCND2, MPZL2, NANOG, FXR1, POU3F2, NDRG1, GP1BB, VXN, NKX6-1, CYP2A6, CARD11, DNAJB4, EXTL1, CEP112, ADCY8, ENTPD4, PRDM8, ITPRIPL2, MSRB3, TRAF6, LEPR, TMEM171, NLRP1, PCDHGA12, MYOM3, NATD1, BIVM, PWWP3B, MYH2, TCP11L2, FYB2, BCL2L10, FBP1, ZC3H12C, FOXL1, TICAM2, HSDL2, ADAMTS5, SLC28A3, LRRC39, ARHGAP31, NFKB1, MEIS2, IGDCC4, GNAO1, SQOR, SPEGNB, H3C12, CFAP53, SYT8, HERC3, ATP2B1, EFNA5, ANKRD34A, IGFBP3, C2CD2L, MAP3K7CL, RAB25, RYR2, IDO1, XKR7, DUSP19, IL15, H2AC14, B3GALT2, TMCO4, DACT1, LGR5, AASS, MACROD1, PRKG1, KCTD16, KANK4, HECA, ALDH3B1, PJA2, SMPD1, NCOA1, FGL2, PCDHGA10, TNNI2, ZNF546, PLK3, AK1, OR2A7, MTSS2, LDB3, MYPN, PRRX1, PRRT4, EPDR1, SOHLH2, PCDHGA9, KIAA1755, ST8SIA5, GRIN1, CHST9, ALPK3, CAVIN2, SLC16A3, CD36, CHRNA4, POPDC1, SPAG6, CORO6, RNF152, MMP25, KDF1, NLGN4X, NCF1, SGCA, DNAH10, GALNT6, MYOG, RGS16, JPH2, PLA2G3, C5orf24, CD163, ZNF540, NABP1, MACC1, GLIS3, TMC5, HOXA2, LEFTY1, ADAMTSL5, SEPTIN4, SLC38A8, SRPX, HBA2, CCDC126, DMTN, PF4, FAM89B, SIT1, FCRL5, SCN1A, LOC102724428, MYBPC1, TXNIP, CYP1B1, NANOS3, UNC45B, ENPEP, PRSS22, SLC37A1, KLHDC1, CHRNB2, CKMT1B, PSPN, DTNA, IDH2, FA2H, P4HA3, MST1R, FBLN7, CKMT1A, CCNDBP1, SLC25A30, ACP5, TTC22, NLGN4Y, TNC, SLC2A5, STYXL2, PIK3R1, RAPGEF5, SNTA1, HHAT, ARHGEF3, SLC30A4, CYTIP, ZBTB7C, RNF19A, CREBRF, CTSB, CGB1, TWIST1, PXDC1, P2RX1, NMNAT1, FBLN5, SACK1B, EPM2AIP1, MRC2, SPON2, HTR3A, APOBEC3D, APOBEC3A, MAGEB17, SH2D3A, APOBEC3B, PYY, OSR1, SCNN1G, RIPOR2, CYLD, GPR85, MYOF, PROKR2, NBPF26, NOTCH2, COX7A1, FOXS1, FHOD3, ATP1B4, TRPC5, KCNJ6, AMY2A, MYOM1, CDCP1, HOXB13, MVP, FOSB, GABRP, ARHGEF19, PKIA, KLK4, SATB2, PNMA5, MUSTN1, AFAP1L2, ZFHX4, NBPF10, GDF6, ZHX1, HOXB2, STAC3, C1orf167, EGR3, ANKRD53, FBXO4, AZIN2, ACSM1, FJX1, CHST13, CHP2, ENAM, HLA-DQB1, NPNT, SNX20, GJB3, PCDHGB1, LRFN2, MROH5, NETO1, NRIP1, GTSF1, CHRND, ARID5B, CD82, DNAH7, PYGO1, PRLR, MCTP2, ACTL6B, SBSPON, CXCL2, HBA1, FABP6, RTN2, AHRR, BCO2, ZCCHC24, PCDHB10, CAPN3, BNC1, SRPX2, SLC15A1, SFN, TLR2, HAPLN1, SPINT1, SERPINB9, PDLIM5, SEMA6C, BSPRY, C19orf85, PDCD1LG2, NNMT, LBX2, CLDN6, GABRB3, PRKAR1A, MYLK4, TIPARP, NME9, SMPX, VSTM2A, AHDC1, FLNC, KCNB1, RB1, MMP24, TNNI1, PTGES3L, MAMDC2, LRRTM3, WLS, GDF15, CCR7, PPP1R3F, PRKACA, ADCY9, ASPHD1, LGALS1, LIMS2, CAMK2D, ZNF709, IFITM10, PKNOX2, RRAGB, NAB2, PTGR3, KCNH6, HAS2, VASH1, FRMD4B, DGKI, CATSPERG, FOXF2, STK3, SERPINB6, CACNA1S, AGAP2, SRGAP2, CDK15, LEFTY2, SLC8A3, C5AR2, SORCS2, DCAF12L1, MYOZ2, MYH1, GRK4, CFAP44, LMO3, CNPY1, PAX8, SCNN1A, PPP1R17, SERPINB7, HMBOX1, FGF21, KIFC2, TIPE3, MOSPD1, MAN2A2, SPDYC, LRRC2, ARPP21, PROX1, SOX15, GPC1, DGCR6, TAMALIN, FAM124A, H2BC13, TLE4, VAX2, GLRB, EGFL6, NPR1, SLCO4A1, YPEL2, FSD1L, CCDC9B, EPHX3, MYL1, DEPTOR, ADAMTS9, ATP10B, TNFAIP3, ZNF337, NOS1, WNT10B, ANGPTL1, OXTR, KCNN3, SPMIP5, COLEC12, LAPTM5, DUSP3, LARGE2, FZD9, SELPLG, GPSM2, PALMD, CAPS2, TMEM82, IRX5, LIN7B, RGL1, GJD2, TNNC1, YPEL5, SAMTOR, CST3, TRIM7, RNF103, TRPM2, RSPO3, TET2, TNNT1, CIMAP1B, ZNF503, EEF1AKMT1, PLAU, CCNO, ERVMER34-1, ACSL5, AQP1, ZNF804A, RIMKLA, KLHL31, BOC, ADGRA2, H4C12, KCNS1, FSTL4, MAL, H3C6, THSD1, ZBTB20, LMNA, CRB3, ANXA1, FAM47E-STBD1, RALGPS2, PIBF1, ABLIM3, CFAP95, LNPK, CDON, KDM6B, UCN, PAPSS2, GJB4, HRCT1, LCN2, LBX1, PRNP, HEYL, LPAR1, PCDHGB3, CPQ, ARHGAP6, SMPDL3A, MAFA, ARMCX3, CYBRD1, ADAMTSL1, REV3L, MSX2, NBPF15, ACHE, NKX3-2, DRAM1, TMEM150B, RRAD, KAT2B, TOM1L2, TRIM54, ALPG, TBX18, PGA3, SPHK1, TMEM263, LHX1, TNRC18, RASEF, SAXO3, TBX15, CELF6, SESN1, B3GNT7, EDEM3, TP53INP1, BEST3, NT5E, RAP1GAP2, KRCC1, PDE10A, CFL2, TIMP4, KRT7, MAP1A, REEP1, DENND5B, RORC, MYH4, DOCK2, HSH2D, NCAM1, C17orf107, MYF6, CD1D, HERC4, SEMG1, CLIP4, HSPB3, ZSWIM6, CHST4, CTHRC1, C10orf90, MYOM2, ILDR1, IFI6, CASQ2, FLT1, CCND3, GADD45A, ALPK1, TP63, STC2, GNG2, ST6GALNAC2, DENND1C, DLX2, CLEC4G, FAM124B, BMP3, HHATL, PARP3, VEGFC, BLCAP, COL8A1, NR2F1, SIX1, HRH2, CRIPTO3, CRPPA, PLEKHA2, HPDL, DHFR2, GSTM3, CDKN2D, ST6GALNAC6, POU5F1B, TGM2, SSPN, NWD1, MYBPH, NANOGP8, GRB7, IER5, EPHA8, STBD1, LNPEP, BHLHE41, TRIM29, ZIC1, PRR15L, ZBTB18, RGL3, KLK1, SMIM5, COL1A2, PPARG, MYO3A, APBA1, CCDC146, MSC, WDR31, CDKN1C, CD38, H2AC17, HSPB7, MAPKAPK2, CBLC, NR2F2, RABGAP1L, SYPL2, MCAM, SLC24A2, ZNF843, CACNA2D1, CALN1, CTIF, PCDHGA5, SVIL, SYK, ACTA1, PRSS23, PTGFR, SLC9A9, SLC40A1, GARIN1A, HSPB2, PCP4L1, DYRK3, PHLDA3, RBPJL, CAV1, RFTN1, IRX3, COLQ, MLIP, SLC1A4, LCN10, ERFE, RIPOR1, HOXA1, APOL5, RYR1, VPS37B, NPY1R, C1orf53, AQP4, PRSS56, UNC5A, LRTM1, NLRC4, GPD1, DCLK3, TMPRSS13, LCAT, NRG1, DENND2B, STING1, GSDME, SPATA4, TANC2, ARHGAP29, NMNAT2, RAB17, PLCL1, PDZD4, C1orf105, SPATA18, POLR3GL, TUBA1A, SIK2, CLEC2B, ECE2, PTPN21, SIM2, ORM2, PBXIP1, KCNC1, IDUA, PLPP7, FN1, MAPRE3, FSD2, TLE2, PLD1, RTL8C, VRTN, MYB, S100A2, DNAJA4, EPS8L1, COL3A1, SPSB4, NEB, COMMD8, MYH3, SFRP5, MKRN3, SLC12A4, SPATS1, PRADC1, EDNRA, ZNF596, PTAFR, AKIP1, HACD1, IKZF2, ITGA5, STMN3, KLHL30, ALPK2, GLI1, SNX18, FABP3, CDH15, SPTB, OVOL1, ANKRD2, APCDD1L, TCAP, NRGN, EXOC6, IGFBP7, PLK2, IP6K3, AGL, ZNF106, ILDR2, EHBP1L1, L1TD1, ATOSB, TEAD1, SFXN3, OLFML2A, C2CD3, SPEG, PCDHGB4, PARVA, RHOBTB3, DLL4, LOC102723996, MAP1LC3C

Column: 41598_2023_34445_MOESM12_ESM.xlsx-Table_S4-Unnamed_2
Caption: clustering (see “Materials and methods” for details; the genes are listed in Supplementary Table **S4**)  Supplementary Tables
Genes (1861): C1orf198, BEST2, NT5C1A, AMY2A, TXLNB, SOAT1, BOC, HTRA1, VSIR, NWD1, RAB40B, KLHL21, ZSWIM6, ORM2, PTPN22, SAMTOR, PLA2G3, FOXG1, LRRC66, CDON, H4C12, SFN, SYK, EPN3, GDPD5, PRSS53, ARID5B, CEACAM1, PAX8, TTLL7, NBPF15, VSTM5, SCN1A, SESN1, HMBOX1, GYS2, PITX2, IGIP, APOBEC2, MSS51, NBPF8, LGALS1, BNC1, MAN2A2, ASTL, PCDHGC4, PTGS1, ABCC9, INS-IGF2, NT5E, BRSK2, HSPB7, UNC5A, ANXA6, CRYAB, DMD, ZNF70, TNS2, PTPRM, POLR3GL, MYF6, SGCB, ADGRE5, ZFPM2, RNF217, GABRP, GRIA4, WNT3, EMX1, RNF227, PRKACA, ENPP4, SYP, PCDHGC5, SHISA2, HABP4, SLC25A20, TOM1L2, HTR3A, SPX, C10orf90, TENM2, RNF19A, CARMIL3, LAMA4, AHRR, LONRF3, ST14, ACSL5, EPHA2, SRGAP2C, GRTP1, CYLD, CLDN7, S100A2, CHST4, POU5F1, LZIC, FHOD3, CSDC2, BSPRY, ANKRD1, FAM89B, JAG2, SPON2, LBX2, NTN4, ACVRL1, HERC4, EPDR1, CERS3, MTSS2, FA2H, IL15, MAMLD1, ZNF624, BTG2, CEP85L, CGB3, TERF1, INSYN2A, CIMAP1B, TMEM151B, TINAGL1, OR2A7, KRT80, KIFC3, CGN, PRR18, P4HA1, CFAP44, ABCG1, HAS2, SPINK5, DOCK2, KY, SLC37A1, LMCD1, FAM124A, IFI6, GASK1B, AKAP6, SERTAD2, PPARG, SLC1A4, PIM2, MAP1A, CBX8, ZNF440, C1orf105, RNF103, HNF4G, GLIPR2, RNASE1, GPR176, NAV3, VXN, H3C7, SLC9A2, CBLC, ZNF568, HOXD9, RAP1GDS1, NCF1, NPAS2, MYOM3, SERPINB6, ZNF800, SNX18, IER5L, VPS37B, FILIP1L, PCDHGA5, MYOCD, YPEL2, PALMD, FGF19, SETD7, SERPINB7, WWTR1, CACNA1S, SRPK3, FERMT1, TBC1D19, ESRP1, H2BC11, GABRB3, GLIS3, IDO1, TMEM38B, PYCARD, CDC50B, INKA2, EPHA1, SEPTIN11, OSBPL6, VGLL3, LUM, HLX, TPM2, PLEKHG7, TNNI1, KLK5, ESR1, DUSP3, C1QTNF5, MFSD6L, MS4A15, LURAP1L, THBD, CACNB1, DHCR24, XKR7, KREMEN2, ENDOD1, BBS5, ATP1B4, TMEM114, PWWP3B, EPS8L1, HAPLN1, GPRIN2, CD160, INPP1, SUSD6, HOXB13, SNTG2, ZNF556, RTBDN, MCAM, FAT4, VAMP5, SERPINF1, CAP2, SYNPO2, SPATA4, TACR3, SLC7A3, CEBPD, C22orf23, NCOA7, TREML2, FCRL5, VEGFC, PARP9, KIAA0040, ANK1, PROKR2, FBXO32, ATP1A3, KLHL30, CHI3L1, STAC3, PMAIP1, TRDN, LINC02798, CAVIN3, STOML1, NT5C2, CHAC1, MUSK, RBM24, PLXNB2, AGL, LEFTY2, LEPR, KLK13, RAB17, ST6GALNAC2, PAH, RGR, TUBA1A, UCP2, PTGDS, HERC3, BIN1, OAF, SLC27A6, TBX15, EBF3, LCP1, MYLK4, CCDC90B, CRIPTO3, NKAIN2, KIFC2, AKAP14, RGS16, NOS1, H2BC13, SBSPON, ACHE, SRPX2, MFRP, SEPTIN5, DNAJB2, AGPAT3, KCND2, PCDHGA8, MYMK, COMMD3, RNF180, ACTA1, SLC26A1, TMEM145, H2AC20, DHFR2, LRGUK, MRLN, PPP1R3F, CBFA2T3, AHNAK, LYPD3, SHISA3, MYL1, FCHO2, PAPSS2, TGM2, HLA-DQB1, C1QL4, PLK2, PROX1, PRR33, COL5A1, C1orf167, CBX4, MEF2C, SEMA6C, TTC3, MYB, PPP1R1B, PRKCE, JAM2, NPY1R, MCTP2, FLNC, SH3RF3, TBC1D2, PGM5, CCDC102B, TMEM38A, GABRG2, GUCA1A, ZCCHC24, FILIP1, TCP10L, NLRP1, SAMD5, LY75, ZNF385D, ZC3H12C, ANKRD34B, CRIPTO, PDE4D, NOTCH2NLC, GRIN1, RBM20, C4orf54, PEX6, LEFTY1, PLPP2, CCDC192, SOX8, IL6ST, ZFHX3, A2ML1, CD44, H2AC6, ZFHX4, ZNF862, ATOH8, TBC1D9, GJA4, PHC2, PALLD, TDRD10, CD177, ICOSLG, LMNA, EHD2, KCNJ12, ZBTB10, PRUNE2, KIAA1755, APBA1, WNT10B, CCDC9B, PCBP4, ITGB3, PRADC1, MACROD1, KAZALD1, ATP12A, LIMS2, ALKAL1, POU5F1B, COMMD3-BMI1, PRDM1, CD163, GPR160, ENTPD4, SYTL3, CXCL3, SELPLG, NOTCH2NLB, PIK3R5, GDNF, MYH7B, BMI1, ATXN1, OLFML2A, LRRN4, SLC28A3, SACK1F, ADGRL3, CCDC92B, NLRC4, PGA3, PTGES3L, SCNN1A, RUNX1, MXRA8, TFR2, HEY1, GAL, TRIM16, SCX, PIGZ, PCDHGC3, PCDHGB2, RELL1, ADAD2, KAT2B, GADL1, MYBPC2, FYB2, CD226, CDK15, SPARC, REV3L, KCNK17, LIG4, TENT5B, RBP1, DES, PYGL, LMOD3, GNA14, NRP1, CHRNB2, AGT, RFTN1, HIVEP3, DIRAS3, FADS6, ARHGAP10, VRTN, RAB33A, DCLK2, TMEM169, SLC8A3, PPP1R18, MVP, DNMT3B, ANKRD34A, RUNDC3A, LCN10, ITPRID2, PDE4DIP, NANOS3, TPM1, ZNF503, CPEB2, LMBRD2, ACTC1, NRG3, ZNF596, DYNAP, PRRT4, CALCOCO1, DTNA, MRC2, IL2RG, EHD1, PLEKHA2, RGL1, EMP3, PRR20G, LCK, RNF152, CALN1, SPINT1, SYNM, TMPRSS11E, PKIA, PRDM8, GLI1, FGL2, SHD, CCDC146, PRKAB2, DGCR6, NRGN, PLK3, C17orf107, ADRA1B, ELMOD1, CALCB, CRYGD, KIRREL3, DAZL, PCP4L1, ST8SIA5, SIX1, CHSY3, APOBEC3A, YPEL5, C6orf15, PRRX1, IDH2, LHFPL6, SYCP1, HEYL, SRGAP2B, VIPR1, TLR6, CHST9, CDKN1A, MSX1, BLCAP, GPSM2, GPR85, B3GNT7, PPP1R3C, MITF, AFAP1L2, EFNA5, TNNT3, VAV1, GSN, PCDHGA12, UPK3B, B3GNT3, PNMA5, ZNF648, PDLIM4, ARMCX3, IL17C, SRL, SLC2A5, C2orf78, RRAS, ASMT, SYT8, MGLL, PLCL1, FAM124B, IGF2, AMPD1, KCNJ6, ADRB2, TCEA3, COLEC12, TC2N, GREM1, FLT1, DUSP19, KEL, CAMK2N1, EPHA8, GNG2, POU2F3, S100A4, ZNF654, RHBG, ST3GAL5, PPM1K, CLDN5, PRNP, ADCY9, ADCY8, RARB, GATM, SCD5, ADAMTS5, C1orf210, NCOA1, FBP1, IGFBP3, APCDD1L, SLITRK4, LPAR1, GJB4, TNFRSF11A, CORO6, TMEM150B, SQOR, C11orf87, ASB5, EYA4, FBXL8, MKRN3, ACADL, MAPRE3, FBLN5, SYNPO2L, FAM174A, INPP4B, CPEB4, PRKAR1A, FAM13C, RHBDL3, KRTCAP3, PDE10A, AKAP19, SLC5A11, DRD3, GP1BB, IL17B, LTK, MYL11, ACTL8, CGB5, DYRK3, EPB41L4B, CYP2S1, LPL, IFFO1, ANTXR2, MAN2B2, PKNOX2, KCTD16, KCNG2, CAV1, NEK6, ANO1, KREMEN1, UGCG, MROH5, MAFA, KDM1B, LIX1L, TTC22, LRG1, ZNF343, MPZL2, KLF2, WDR31, NTF3, HDAC9, POPDC3, CDKN2A, AIPL1, HTR7, TSC22D3, TNNC2, CREB5, LAMC3, DLC1, GPATCH11, CFL2, MYH8, KCTD12, XIRP2, ASB2, KLHL40, CACNG5, PBXIP1, SIPA1L2, MAPKAPK2, GPR139, TLE4, PITX1, PCDHGA11, AZIN2, MYH3, ELOVL3, MSC, CKM, FOSB, MPC1, LARGE2, EDEM3, FOXF2, CAPS2, ZNF521, SMAD1, PPP3CC, RGMB, SEPHS1, ABI3BP, CATSPERG, CR1L, FNDC5, RXFP1, ITGB6, LDB3, KCNH6, LCAT, NKX6-1, OXTR, MEOX1, TRAF6, C6orf132, EHBP1L1, GADD45A, GGT5, MXRA7, PHYHIPL, HOXB2, ZNF540, SFRP5, SRPX, VSIG1, GNG4, PDGFC, POU3F4, TIMP4, NOTCH2NLA, CALB1, GDF6, PMP22, C9, TNNT1, JAM3, ARHGAP24, MOSPD1, L1TD1, KLHDC7A, MYBPH, ENPEP, LMOD2, UCP3, IFITM10, MRAS, CHRNA4, TFCP2L1, UTS2R, PKP3, IRF6, PSPN, TSHZ1, MYOD1, TNNT2, PXDC1, MMP9, CCDC85A, ISL2, CAND2, FKBP7, EXOC6, CYRIA, XIRP1, TP63, RARRES1, PITX3, VASH1, LRRC14B, SLC9A9, ARHGAP31, FBXL22, LGR5, TRIML2, TMEM82, ALPG, SERPINE1, KLK1, RGL3, PTAFR, GPR153, GAMT, AMOTL2, ZBTB16, PCDHGB6, BCL2L14, MTURN, ASPHD1, TTC36, PRKG1, SIK2, SH2D3A, CYB5R1, MYL2, SATB2, CDH3, KCNT1, NAALADL1, NRCAM, RAB7B, CD163L1, S1PR1, NEURL1, ATP2B1, P4HA3, SRGAP2, GALNT3, CFAP184, PLD4, SORCS2, EEF1AKMT1, NNT, SLC38A3, KCNF1, IER5, FAM8A1, CLIP4, DDN, ALPK1, ENC1, FAM222A, RASSF4, NCAM1, MROH7, ANKRD13A, TCP11L2, MYH1, AGAP2, LEF1, SEMA3E, CDKN1C, ESRP2, DOCK11, ZBTB41, NOTCH2, IFIT5, RABGAP1L, NR2F2, SIRT2, HAPLN3, MXI1, FJX1, EXTL1, RRAGB, HBEGF, P2RX6, S100A14, PHC1, SPMIP5, ANXA1, ATP2A1, BIVM, TNFAIP3, CFAP70, MYBPHL, ZNF2, SPATA18, BAHCC1, SPATS1, HBA2, RASAL3, SPDYC, C12orf42, TLE2, FAM78A, RIN2, KDM6B, UNC45B, TXNIP, KCNMA1, PIK3IP1, JAKMIP1, CCND2, ARSA, HHATL, ATP10B, UCN, DAB2, HRH3, MAGEB17, DOCK10, ABCA13, PLPP7, RAPSN, GRID2, CST1, SLC52A3, FOSL1, C1orf50, NR2F1, HOPX, HHAT, CERKL, PDE7B, RIPOR1, CTAGE9, CYP2A6, PRLR, XKRX, EPCAM, CRB3, SPRY2, GPD1, LNPK, MEIS1, MAP3K7CL, TTN, ZDHHC19, SCGB3A2, POMC, SLC40A1, MBNL2, TIPE3, NKAIN3, EPM2A, IL17D, NBPF10, TAS1R3, FBLN7, CYP46A1, SLC24A2, KCNH1, ST8SIA2, PLAGL1, FBXL17, TMPRSS13, ADPRHL1, SYNE3, TANC2, COLQ, DACT1, LYPD5, HOXA2, CLDN6, PDZD4, PRR16, ADORA1, DNAH7, SYN3, CLSTN2, ZHX1, DMTN, MYO3A, CAPN7, LZTS1, CYP26B1, NFIL3, OSTM1, NLGN4X, TSPAN9, KLHL27, CHRM1, UTF1, HCFC2, DUSP28, CACNG6, MYH7, COL3A1, CAMKV, LRRC39, CLIP3, TRIM7, CRYBB1, THAP2, VSTM2L, FPGT-TNNI3K, UCMA, CCDC92, STC1, CTAGE15, MYH14, EPS8, TRIM63, CFAP53, RARA, POPDC2, HHLA1, NDRG1, WLS, RAP1GAP2, TBC1D12, FAS, TRPV6, NCKAP5, CNPY1, MAMDC2, MYPN, TMLHE, CD1D, RUSC2, SAMD3, CHST13, CELF6, KLF5, GAS1, MYH4, SEPSECS, RHOBTB1, TWIST1, GJB3, SNAI2, SOHLH2, MYOM1, NBPF26, PIBF1, DNAJA4, ADAMTSL1, NPR1, ZIC4, FGF21, RGS7BP, ABLIM3, RHOV, P4HA2, FBXO4, ZNF546, KLHDC1, EMP1, DCAF12L1, RAB9B, ZSCAN10, KRCC1, SGCD, HECA, NECAB3, KIF26B, TET2, REEP1, HBA1, NEK7, GLB1L3, RCSD1, METRN, COL12A1, TLR2, MT1M, RAMP1, A2M, SFXN2, CDK5R2, SPAG6, MAP1LC3C, ZNF221, ENAM, DYNLT4, MYOZ2, GRPR, EPHA6, DENND1C, ZNF491, TBX18, ZNF709, PTGR3, TIFA, PDLIM3, OVOL1, PCDHGB3, LRRC2, NKIRAS1, NETO1, NME9, TMC4, ARHGEF37, SCML1, EDA2R, CDKN2D, PAG1, GJD2, CGB1, NCR3, HSPB3, ARHGEF17, PTH1R, NUTM1, STMN3, FRMD4B, GALNT5, PDGFRB, RNF14, ZNF843, C21orf140, PCDHGB5, CCBE1, CDCP1, SOWAHD, PCMTD1, KIF5A, BORCS6, KCNS1, CYP1B1, IRX5, ACOXL, TNFSF11, GARIN1A, GAB2, GJB2, MIMS2, MUSTN1, PRRG2, CYP26A1, ATOSB, RAI1, HES4, RTL8C, PLAT, C2CD3, UBE2E3, SYTL4, CDX4, STARD13, UBAP1L, SLC4A4, LAPTM5, LHFPL4, DPP7, C19orf85, NLGN4Y, MDGA1, HRH1, OLFML2B, GPR155, COX6A2, CELA3A, AQP1, CNOT6L, FOXC1, APELA, SPEG, AZGP1, SIM2, ECM1, GOPC, SH3GL2, PCDHGB4, ZDHHC23, HLA-DQB2, USP2, MMP25, HOXA1, MAG, CAPN13, DAAM2, SPTSSB, ADAMTSL5, AHDC1, AKT1, COL8A1, RGS20, FBXO10, GJB5, CLDN3, PRSS22, ABTB1, RSPO3, SAMD4A, ANGPTL1, TGFB1I1, GOLGA8R, YAF2, HSPA12B, SOST, LRFN2, FUT1, PRSS8, RYR1, CCDC141, DNAI3, ZNF337, ILDR2, DEPTOR, HIPK3, DNAJB9, MAL, TNRC18, DOK7, ARHGEF19, SPTB, NODAL, BCL2L10, CDKN2C, TRPC5, SLC25A30, ST6GALNAC6, PGA5, SNX20, TNMD, PGA4, BEST3, H3C6, GDF15, DYSF, DENND2B, TMEM263, ERAP2, LOXL2, CREBRF, HGF, ARPP21, HPN, RBFOX2, NAALADL2, P2RX1, PCDHB10, CAMK2B, MYO18B, VSTM2A, TBC1D10C, MX2, RGS3, TUBB6, ANKRD53, H2BC9, CCDC172, TRPM2, BCO2, GPAT3, RASEF, MX1, RAPGEF5, SPATA31C2, LNPEP, DDX60L, NNMT, FSTL4, MACC1, USP53, RPH3A, COL19A1, MPC2, PROB1, DUSP4, NMNAT1, MYH13, MYOT, SLC30A4, CDH1, EPHX3, PLD6, CSGALNACT2, SLC31A2, HSF4, ALPK3, APOBEC3B, NEXN, IDUA, ITPRIPL2, SMPDL3A, TMC5, TMEM151A, PJA2, LY6G5C, NOL3, PRSS23, PRSS56, MSX2, SLC15A1, MAP3K21, ZNF703, GRK4, SLC24A3, FLVCR1, HS6ST3, PARVA, ADAM12, B3GALT2, TP53INP1, GPR157, LBX1, CDH13, PLXNA2, FGF9, ARFGAP3, EGFLAM, SMIM5, TCAP, EGFL6, CTIF, CD99, GPT, COL1A2, SLC16A4, DGKI, LSP1, ARL6IP5, ZNF555, SLC38A8, RB1, CHRNA1, TRIM54, KLKB1, CD38, MYH2, ACSM1, PODNL1, WNT2B, DIP2C, FRMD3, TSPAN7, SMARCD3, H2AC14, EFEMP2, ADGRG2, CD82, WNT10A, IGDCC4, HEY2, ALDH3B1, ATP6V1B1, IP6K3, ZMAT3, NPNT, ECE2, CLDN4, TPPP3, MPZL3, NRG1, BHLHE41, MORC4, ANXA2, PON2, H2BC21, APOL5, STK3, FRMPD1, NES, PPEF1, LOXL4, WIPI1, CARD11, RNF183, SSPN, TMEM171, DCLK3, HJV, MST1R, ARID5A, SERPINF2, FOXS1, CRIP2, SLC66A2, KITLG, ARHGEF3, ABHD13, CAVIN2, LAMC2, MTFR1L, LDLRAD3, LIMCH1, APOD, TMEM255A, CST3, GSTM3, TEAD1, PCDHGA1, PAPPA, PARP3, MYH6, CR1, VWA2, FITM1, MAST4, PCDH1, FBN1, CD36, TTLL11, CHRNG, ADAMTS9, SIK1, DNAJB4, TMEM125, SPEGNB, DMPK, KRT7, NMNAT2, SYPL2, LRRK2, FOXP2, CNTN1, CAMK2A, ILDR1, PRDX6, FABP6, NATD1, ZMYND15, EMP2, LRCH1, RYR2, MGAT4C, AKIP1, TMOD1, VCAM1, GSDME, HOXB3, KLHL24, CNMD, CR2, NABP1, DPF3, SOX15, CST4, STC2, CACNG1, IRX3, GJC3, CXCL5, CCR7, RASGRP3, TMCO4, ERFE, FBRS, IFIT1, TICAM2, IFIT2, TP53INP2, DUSP10, CAVIN1, PYGO1, ANO9, CAPN3, RTN2, CPQ, KCNK1, TRIM55, BCDIN3D, FXR1, KCNB1, CYP2A13, CFAP95, PPP2R3B, CDH11, PSORS1C2, SLC6A7, CYBRD1, EGR3, PF4, NEB, PAK6, MYOF, C2CD2L, H4C11, TPO, MECOM, PCDHGB7, PNMA8A, NANOG, EPHA10, FZD1, MT2A, LRRTM3, PPP1R17, FOXH1, SCNN1G, VIM, CAV3, FOXD4, AFAP1L1, FKBP9, CACNA1D, RHOBTB3, PRXL2C, BHLHE40, BTBD6, HMX2, ME3, CCDC80, FUT2, C5AR2, CSRP3, EDNRA, GJD4, CXCL2, TBX1, LCNL1, C13orf42, CFLAR, DACH2, EN1, SNTA1, MSRB3, SMPX, SYT5, H2AC17, MAP6D1, SEMG1, SLC8A1, CEP112, RALGPS2, MYL10, LYG1, MAL2, C19orf33, CXCL6, IRF2BP2, NFKB1, PLAU, SLC13A5, ACP5, SMYD2, HRH2, CTAGE8, SIX2, H2BC15, C1orf53, TBX2, CHGA, PPARGC1A, LHX1, COMMD8, CCNDBP1, SGCA, BEAN1, TNS4, SPSB4, FGF5, SLCO4A1, KANK4, GBP2, RIIAD1, DNAJC22, TNFRSF19, HSPB2, PKLR, C16orf54, TCEAL7, NFATC1, NAB2, SMYD1, ZEB2, FSD1L, KLF9, VSIG10L2, OSR1, GPRIN1, MARVELD3, ZNF699, POU3F2, TACC1, ZAP70, CDH15, NRN1, CACNA2D1, FAM47E-STBD1, DNAH10, BICDL2, EIF4E1B, TNFSF4, ITGA11, MAP7, MLIP, HPDL, LCN2, ZNF106, CLEC2B, PCDHGA7, ABO, DPEP1, RBM47, GDF5, HRC, IL32, MMP24, POLH, TMCC2, ZBTB7C, RNASEL, NANOGP8, CD53, SIT1, RTL9, GJA3, OBSCN, CRPPA, PCDHGB1, SPATA1, C5orf24, PTGFR, MSTN, SEMA3C, INPP5J, ABHD14A, ABHD15, ZIC1, LRP1B, ACTA2, DLX2, GNGT2, KLK4, TMEM40, FLRT2, ITLN2, ST8SIA4, NRIP1, TGFB3, KDF1, WRNIP1, CLEC4G, BMP3, WDR5B, CDKN1B, TRPM8, RNF144B, MXD1, MAML2, DLL4, FOSL2, STBD1, PCDHGA9, AGAP3, RASGRF2, SVIL, PSEN2, KIFAP3, C10orf71, SMPD1, IKZF2, CYP27A1, MYOG, TIPARP, IRAK4, CUEDC1, DCHS2, CHP2, ATP2C2, WNT6, POPDC1, TNNI2, SCG3, ERVMER34-1, IFIT3, UNC93A, APOBEC3D, LRTM1, NBPF9, PLCE1, PDLIM5, SLN, VENTX, PALM2AKAP2, AK1, STIMATE-MUSTN1, VCX3A, AP1M2, PTCHD4, CTSB, TMPRSS2, BACE1, VAX2, NPTX1, HRCT1, SYNE1, SFXN3, PRDM14, TMCC3, ADAMTS1, IFI16, FZD9, ERG, VGLL2, PNPLA5, ARMCX1, HES1, GNG3, ZBTB20, PLD1, HACD1, COX7A1, PCDHGA6, CTBS, TGFB2, MUC3A, KLHL31, CRLF1, STING1, KCNC1, FABP3, H3C12, ARX, KCNN3, TNS1, EYA1, NEDD9, CKMT1B, SERPINB9, ARHGAP6, RAB25, FST, ACYP2, ADGRA2, KCNJ2, DENND5B, HS3ST5, IFNLR1, MYBPC1, SLC20A2, CASQ2, KLF10, DGKG, ATG4A, TNFSF13B, NBPF20, CCND3, GALNT6, QPCT, CYP4X1, LTBP2, PAX3, GRIN2A, SBDS, HSDL2, IL1A, DKK1, THSD1, ERVH48-1, DRAM1, DEPP1, LY6K, TCEAL1, SLC16A3, PPFIA4, PCDHGA2, DGKK, CKMT1A, CTHRC1, CAVIN4, PCDHGA10, PANX2, PAMR1, MEIS2, GPC1, SPHK1, CASP10, PHLDA3, BRINP1, TRADD, LOXHD1, KLK6, SGCG, ANKRD44, IGFBP7, C1orf116, SULF1, CD99L2, CAV2, ZEB1, GTSF1, LUZP2, CTAGE4, RRAD, GMPR, CD8B, CHRND, TUBA8, TCAF2, GLRB, CYP19A1, PTPN21, PMM1, ALPK2, PIK3R1, ZNF436, EPHB3, RIMKLA, HSH2D, PYY, SAXO1, AQP4, ARL4C, SLC68A1, JPH2, PRR15L, FOXD1, NR4A3, CAMK2D, TNC, MAT1A, C1orf94, CAPN2, CCNG2, CTSO, NBPF14, H2BC5, TNFRSF8, RPS27L, S100A6, ZDHHC22, IRX6, RIPOR2, LRRC17, FOXL1, MTERF2, ARHGAP29, TNNC1, PCDHGA3, MYOM2, FCER2, ITGA5, CCDC126, LEKR1, LMO2, ANKRD2, LMO3, KCTD8, HLA-DRA, ZNF25, MTSS1, FGF1, NOTO, CRIP1, RUFY4, RBPJL, ALG10B, FAM3B, F11, TMEM182, AASS, ATP6V0A4, LIN7B, TFPI, GNG11, PGAM2, FN1, NOG, FOXD3, PCDHGA4, SLF2, ARL4AP5, SMPDL3B, LINGO2, CASZ1, ITGA4, MYL4, CYTIP, NKX3-2, MLLT3, ACTN2, TAMALIN, TRIM72, TRIM29, COPZ2, ACTL6B, EPM2AIP1, GRB7, LPAR6, NPFFR2, GDF3, GFRA1, NTS, CCNO, GPNMB, FOXC2, KLHL41, ZNF804A, BBX, GNAO1, GRHL2, ZBTB18, RBFOX3, SUSD2, SLC12A4, SEPTIN4, SACK1B, SFRP4, PRR3, WNT5B, SERINC4, LYST, PDCD1LG2, CALHM6, FSD2, CPA4, RORC, AJM1
